Paper: PMC9314400 (part 19 of 19)
Source: Rummagene, which extracts columns of genes from supplementary tables. Genes are given as human symbols even where the study used another organism, and not in the table's order.

Column: 41467_2022_31950_MOESM12_ESM.xlsx-C6FB_non-DM_DEGs-Unnamed_0
Caption: framework of fibroblast lineage, we first combined our CCFB with the fibroblast dataset from **9**  Supplementary Dataset 9
Genes (781): A2M, A4GALT, ABCA10, ACSL3, ACTA2, ACTB, ACTG2, ACTN4, ACTR10, ACVR1B, ADAMTS1, ADAR, ADH1B, ADI1, ADIRF, AFTPH, AGPS, AHI1, AHNAK, AKAP11, AKR1B1, AKR1C1, ALCAM, ALMS1, AMOTL2, AMPD2, ANGPTL7, ANKRD10, ANKRD13C, ANKRD16, ANKRD44, ANXA4, APIP, APOC1, APOE, APP, AR, ARHGAP18, ARHGAP29, ARHGAP42, ARHGDIB, ARID5B, ARIH1, ARL8B, ARRDC3, ATF3, ATF6, ATP1A2, ATP5F1B, ATP5MJ, ATP5PB, ATP6AP2, ATXN2, B2M, B3GALT4, BAG6, BBX, BCAP29, BCL2L1, BEX3, BEX4, BHLHE41, BHMT, BHMT2, BKGD, BMP5, BNIP2, BNIP3L, BOD1, BTG1, BTG2, BTG3, C11orf96, C12orf76, C14orf119, C15orf61, C1orf122, C1orf198, C3orf70, C5orf24, CAB39L, CABIN1, CALCOCO2, CALM2, CAMK2N1, CAMLG, CAPG, CAPZA1, CARMIL1, CAVIN1, CAVIN2, CBR3, CBX7, CCDC3, CCDC80, CCDC85B, CCL2, CCN1, CCN2, CCT5, CCZ1B, CD151, CD164, CD44, CD55, CD81, CD99, CDC42EP1, CDC42EP2, CDC50A, CDH11, CDH19, CDK2AP2, CDKN1C, CDKN2AIP, CDO1, CEBPB, CEP85L, CERS2, CES1, CFD, CFL2, CHCHD10, CHMP3, CHN1, CHRAC1, CIRBP, CITED2, CLDN1, CLEC11A, CLIC4, CLK1, CLK4, CLMN, CLMP, CLSTN1, CLTB, CMAS, CMBL, CMYA5, CNN1, CNN3, CNPY2, CNPY4, CNRIP1, COL15A1, COL21A1, COL28A1, COL3A1, COL6A1, COL6A3, COL9A3, COLEC12, COLGALT1, COMMD6, COPZ2, COX16, COX6A1, CPE, CPED1, CPQ, CRABP2, CREB3, CREB5, CRELD1, CRISPLD1, CRISPLD2, CRYAB, CRYZ, CSKMT, CSNK2A1, CSRNP1, CSRP1, CSRP2, CSTB, CTSD, CTSK, CXCL12, CXXC5, CYB5A, CYB5R3, CYCS, DCN, DCXR, DDB2, DDIT3, DDIT4, DDX5, DENND2A, DHRS3, DHRS7, DHX36, DIAPH1, DIDO1, DIO2, DLD, DMD, DNAJA1, DNAJB2, DNAJB6, DNAJC1, DSTN, DUSP1, DVL1, DYNC2I1, DYNLT1, ECM2, ECRG4, EEF1D, EFHD1, EFNB1, EGR1, EGR2, EGR3, EIF2S2, EIF2S3, EIF3E, EIF3G, EIF4B, EIF4G2, EIF5, EIF5B, ELF1, EMC4, ENC1, ENG, ENOSF1, ENTPD2, EPB41L2, EPDR1, EPS8, ETFRF1, ETV1, EVI5, EXOSC4, EZR, F3, FAAP20, FAM110B, FAM114A1, FAM120AOS, FAM133B, FAM174C, FAM177A1, FAM180B, FAM20A, FAM229B, FAM43A, FAM53C, FAP, FAU, FBLN1, FBLN5, FBXL3, FBXO2, FBXO32, FBXO9, FGF7, FGFBP2, FGFR1, FGFR2, FGL2, FIBIN, FILIP1L, FLNA, FMO2, FMOD, FOXO3, FOXS1, FRMD4A, FRZB, FSCN1, FUS, FXYD1, FZD2, GADD45B, GALNT1, GAS6, GAS7, GET1, GGT5, GINM1, GLG1, GLT8D2, GLUL, GNG5, GOLGA2, GOLM2, GPATCH8, GPC6, GPNMB, GPSM2, GPX4, GSN, GSTM5, GTF2H5, GTF2I, H1-0, HERPUD1, HEXIM1, HLA-A, HLA-B, HLA-C, HMGN2, HNRNPA0, HNRNPA2B1, HNRNPM, HOXA13, HSD17B11, HSPA13, HSPA5, HSPA8, HUWE1, ID1, ID2, IER3, IER5L, IFI16, IFI27L2, IFI44, IFI44L, IFI6, IFIT1, IFIT2, IFIT3, IGF1, IGF2, IGFBP5, IGFBP6, IGFBP7, IGSF8, INMT, INTS6, IREB2, IRF2, IRF2BP2, IRF2BPL, ISG15, ISL1, ITGB1, ITGB4, ITGB8, ITGBL1, ITM2A, ITM2C, ITPKC, JAM3, JDP2, JUND, KANK2, KANK4, KANSL1L, KCNE4, KCTD12, KCTD9, KDM3A, KHDRBS3, KIAA0232, KIF21A, KITLG, KLF2, KLF4, KLF6, KLF9, KLHL9, KLK1, KRCC1, KRT19, LAMA5, LAMP2, LAPTM4B, LATS2, LCMT1, LEPR, LGALS3, LHFPL6, LIMA1, LLPH, LMNA, LONP2, LONRF1, LRRN4CL, LSP1, LTBP4, LUM, LY6E, LY6K, MAFB, MAFF, MAFG, MAGI2, MAP2K6, MAPK1IP1L, MARCKS, MATN2, MAZ, MBNL2, MCL1, MDM4, MED25, METTL17, MFAP2, MFAP5, MGLL, MGP, MIA, MINDY2, MLPH, MORF4L1, MRAS, MRGPRF, MRPL18, MRPS26, MSRB3, MSX1, MT2A, MTSS1, MTUS1, MTX1, MX1, MXRA7, MYADM, MYH11, MYL12A, MYL12B, MYL6, MYL9, MYLK, MYO1C, MYO6, MYOC, NACA, NAE1, NBN, NCK2, NCOA5, NDUFA10, NDUFA6, NDUFB5, NEDD8, NEGR1, NES, NEU1, NEXN, NFE2L2, NFIC, NFIL3, NFIX, NFKBIA, NGF, NGFR, NIBAN1, NID1, NKTR, NME4, NNMT, NOP10, NOP53, NOTCH3, NPC2, NPDC1, NPM1, NR2F2, NR4A1, NRDC, NRIP1, NSA2, NTRK3, NUDT16, NUDT4, NUMA1, NXT1, OAF, OGN, OGT, OLFML2A, OLFML2B, OMD, OPTN, ORMDL1, OS9, OSBPL9, P2RY1, P2RY14, P4HA1, PABPN1, PAIP2, PBXIP1, PCDHGA5, PCOLCE, PCSK7, PDE5A, PDGFRL, PDIA3, PDK4, PDLIM1, PDLIM5, PER1, PFDN5, PGAM1, PGF, PGR, PHF5A, PHIP, PHLDA1, PKDCC, PLAGL1, PLEKHO1, PLN, PLOD1, PLP1, PLPP1, PLPP3, PLXDC1, PNMA1, PNPT1, PODNL1, POLD3, POLE4, POLR2I, POLR2K, PPDPF, PPIA, PPME1, PPP1CB, PPP1R7, PPP2CB, PPP3CA, PPT1, PRDX1, PRELP, PREX2, PRKAG1, PRKCI, PRKDC, PROX1, PRRT2, PRRX1, PSIP1, PSMA4, PSMB2, PSMB8, PSME2, PTCH1, PTGDS, PTOV1, PXDC1, PXK, RAB33B, RABAC1, RABEP1, RACK1, RAD50, RAN, RASD1, RBM28, RBM39, RBM6, RBM7, RBM8A, RC3H2, RCAN1, RCAN2, RERGL, RFLNA, RFTN2, RGS5, RHOB, RIMKLB, RNF11, RNF212, RNF217, RNF38, RNF7, ROGDI, RP9, RPF2, RRAGA, RRP15, RSL1D1, RSRP1, RTF1, RTL8C, S100A13, S100A4, S100B, SAV1, SBSPON, SCARA5, SCUBE3, SDCBP, SDR39U1, SEC62, SELENBP1, SELENOP, SEMA3B, SERINC1, SERINC3, SERINC5, SERPINE2, SERPINF1, SERPING1, SERPINH1, SERTAD1, SERTAD3, SESN3, SETBP1, SFPQ, SFRP2, SFRP4, SFRP5, SFSWAP, SH3BGRL, SH3BP5, SH3GLB2, SHISA5, SIGIRR, SIL1, SKIL, SLC19A2, SLC25A1, SLC25A3, SLC29A1, SLC2A1, SLC35E3, SLC4A7, SLITRK4, SLITRK5, SMARCD3, SMC5, SMIM19, SMOC2, SNRPC, SNX2, SNX5, SORL1, SOX4, SOX6, SOX9, SPARC, SPARCL1, SPCS3, SPON2, SPRY2, SPTAN1, SPTY2D1, SREK1IP1, SRGAP1, SRI, SRPX, SRRM2, SRSF10, SRSF7, SSB, ST3GAL5, ST6GALNAC4, ST6GALNAC6, ST8SIA4, STAT1, STK4, STMN1, STXBP6, SUMO1, SUPT4H1, SVIL, SYNCRIP, SYNE2, SYNE3, SYNGR1, SYNGR2, TACC1, TAGLN, TAOK3, TBX3, TCEAL7, TENM2, TENT5A, TET1, TFPI, TGFB2, TGFBI, THAP11, THBS1, THBS4, THSD1, THUMPD1, TIMP1, TINF2, TIPARP, TJP1, TLNRD1, TM4SF1, TMED2, TMEM106C, TMEM141, TMEM165, TMEM214, TMEM259, TMEM50A, TMEM50B, TMEM59, TMSB4X, TMT1A, TNFRSF12A, TNFSF10, TNFSF13B, TOB2, TOP1, TP53I3, TPM1, TPM2, TPM4, TPRA1, TPT1, TRABD2B, TRAPPC1, TRIM28, TRIM47, TRMT10C, TSC22D1, TSC22D3, TSG101, TSKU, TSPAN3, TSPAN4, TSR2, TTLL7, TUBA1A, TUBA1B, TUBB2A, TUBB4B, TUBB6, TUT4, TXN, TXNRD1, UBC, UBE2D3, UBE2L6, UBE2N, UBE2S, UBTF, UQCC3, USF3, USP14, USP22, USP53, USP54, USP8, UTP3, UVRAG, VAMP2, VAMP3, VAT1, VCAN, VCL, VEGFA, VKORC1, VWA1, WDR36, WNT6, WWTR1, XBP1, YAP1, YBX3, ZBTB16, ZBTB7A, ZDHHC2, ZEB2, ZER1, ZFAND5, ZFP36, ZFP36L1, ZMIZ1, ZNF12, ZNF280D, ZNF32, ZNF358, ZNF444, ZNF644, ZNF830, ZZEF1

Column: 41467_2022_31950_MOESM12_ESM.xlsx-C6FB_DMED_DEGs-Unnamed_0
Caption: framework of fibroblast lineage, we first combined our CCFB with the fibroblast dataset from **9**  Supplementary Dataset 9
Genes (1748): A4GALT, AAAS, AAGAB, AAMDC, AASDHPPT, ABCA10, ABCA5, ABCA6, ABCA8, ABCA9, ABCD3, ABCE1, ABHD12, ABHD2, ABHD5, ACADL, ACAP2, ACIN1, ACLY, ACO1, ACO2, ACP1, ACSL3, ACTA2, ACTB, ACTG1, ACTG2, ACTN1, ACTR10, ACTR1A, ADAM17, ADAMTS1, ADAMTS19, ADAR, ADGRD1, ADH1B, ADH1C, ADH5, ADIPOR1, ADIRF, ADK, ADPRS, ADSS2, AEBP1, AFF4, AFMID, AGGF1, AHCYL1, AHI1, AHR, AIDA, AIG1, AK6, AKAP11, AKAP12, AKAP13, AKAP9, AKR1C2, AKR7A2, ALDH1A1, ALDH1A3, ALDOA, ALKBH5, ALKBH7, ALMS1, AMD1, AMOTL1, ANAPC13, ANKH, ANKIB1, ANKRA2, ANKRD10, ANKRD28, ANKRD35, ANKRD36C, ANTXR1, ANXA1, ANXA11, ANXA2, ANXA4, ANXA7, AOC3, AOPEP, AP2B1, AP3D1, APC, APCDD1, APIP, APLP2, APOC1, APOD, APOE, APPBP2, AR, ARAP1, ARF3, ARF5, ARFGAP1, ARHGAP1, ARHGAP18, ARHGAP20, ARHGAP29, ARHGAP32, ARHGAP42, ARHGDIA, ARHGDIB, ARHGEF28, ARID1B, ARID5A, ARID5B, ARIH1, ARL13B, ARL2BP, ARL6IP1, ARPC2, ARPC5L, ARRB1, ARSJ, ASAH1, ASAP1, ASPH, ASPN, ATF2, ATF3, ATF5, ATF6B, ATL1, ATP11C, ATP1A1, ATP1A2, ATP1B3, ATP2B4, ATP5F1B, ATP5F1D, ATP5IF1, ATP5ME, ATP5MJ, ATP5PB, ATP6AP1, ATP6AP2, ATP6V0A1, ATP6V1E1, ATP6V1G1, ATXN1L, ATXN2, ATXN7L3B, AURKAIP1, B2M, B3GALNT1, B3GALT4, BAG1, BAHCC1, BAMBI, BAZ1A, BBX, BCAP31, BCAS2, BCLAF1, BCLAF3, BDP1, BICD1, BIN1, BIRC6, BLOC1S1, BLOC1S6, BMP5, BNIP2, BOD1, BPTF, BRD1, BRD2, BRD3, BRD4, BRWD1, BRWD3, BST2, BTAF1, BTG2, BTG3, BTRC, BUD23, BZW1, C11orf24, C11orf96, C12orf76, C14orf119, C15orf40, C15orf61, C16orf89, C18orf32, C1S, C1orf122, C1orf174, C1orf52, C2orf69, C3orf38, C5orf24, CABIN1, CACUL1, CALCRL, CALM1, CAMSAP2, CAP1, CAPN6, CAPRIN2, CAPZA1, CARHSP1, CASD1, CAST, CAVIN1, CAVIN2, CBFB, CBLB, CBR1, CBR3, CBX6, CC2D1A, CCDC107, CCDC127, CCDC174, CCDC186, CCDC28A, CCDC32, CCDC34, CCDC82, CCL2, CCN1, CCN2, CCND2, CCNG1, CCNG2, CCNH, CCNT2, CCNY, CCS, CD109, CD151, CD74, CD82, CD9, CD99L2, CDC37L1, CDC40, CDC42, CDC42EP1, CDC42EP2, CDC50B, CDH19, CDK13, CDK5RAP3, CDK9, CDKL1, CDKN1A, CDKN1B, CDKN1C, CDO1, CDV3, CEBPB, CEBPD, CENPV, CEP290, CEP57, CEP57L1, CEP97, CERS2, CERS6, CES1, CFAP68, CFD, CFH, CFLAR, CHCHD7, CHD2, CHD3, CHD4, CHMP3, CHRD, CHSY1, CHTOP, CIB1, CILP, CIRSR, CISD1, CITED2, CKB, CLASP2, CLCC1, CLCN3, CLDN1, CLEC14A, CLIC1, CLIC4, CLK3, CLMN, CLMP, CLN3, CLTB, CLTC, CLU, CMBL, CMC2, CMTM3, CNN1, CNN3, CNPY3, COA4, COL15A1, COL1A2, COL28A1, COL3A1, COL5A2, COL6A2, COLEC12, COMMD6, COPS7A, COPS8, COPZ1, COQ10B, CORO1C, COX14, COX7C, COX8A, CPNE2, CPQ, CRBN, CRCP, CREB1, CREB3L2, CREB5, CREBBP, CREBRF, CRELD1, CREM, CRIM1, CRIP2, CRISPLD2, CRLF1, CRY1, CRYAB, CRYBG3, CSGALNACT1, CSKMT, CSNK2A1, CSNK2A2, CSNK2B, CSRNP1, CSRNP3, CSRP1, CSTB, CTBP2, CTBS, CTHRC1, CTNNAL1, CTNND1, CTSF, CTSH, CTSL, CTTNBP2NL, CWC15, CXXC5, CYB5A, CYB5R3, CYCS, CYP20A1, CYP26B1, CYP4B1, CYSTM1, DAAM1, DAB2, DACT3, DAP, DBF4, DBNL, DCAF11, DCAF13, DCAF15, DCAF16, DCLK1, DCP2, DCXR, DDAH2, DDRGK1, DDX20, DDX23, DDX24, DDX39B, DDX3X, DDX5, DECR1, DEK, DENND2B, DES, DHFR, DHRS1, DHRS3, DHRS7, DHX36, DHX38, DHX8, DIDO1, DIO2, DKK3, DLD, DLGAP4, DLST, DMAC1, DMAP1, DNAJA1, DNAJB14, DNAJB2, DNAJB6, DNAJC10, DNAJC15, DNAJC18, DNAJC19, DNAJC2, DNPEP, DOCK9, DPF2, DPH3, DPT, DPYSL3, DRG2, DSE, DSTN, DTX1, DUSP1, DUSP12, DUSP14, DUSP22, DUSP5, DUSP6, DUSP8, DYNC1I1, DYNC1I2, DYNC2I1, DYNC2I2, DYNLL1, DYNLL2, DYNLT1, EBF1, EBF2, EBPL, ECH1, ECRG4, ECSIT, EEF1E1, EGFL7, EGR1, EGR2, EGR3, EHBP1, EHMT2, EI24, EID1, EIF1, EIF1B, EIF2AK2, EIF2S2, EIF3B, EIF3K, EIF4A1, EIF4E, EIF4G3, EIF4H, EIF5, EIF5A, EIF5B, ELF2, ELOA, ELOB, EMC6, EMILIN3, EMP1, EMP3, ENAH, ENDOD1, ENPP6, ENY2, EPB41L5, EPHA3, EPN1, EPS8, ERAP2, ERBIN, ERH, ERLIN2, ESYT2, ETF1, ETFA, EXOC4, EXOSC3, EXOSC8, EZH1, F3, FADS2, FAF2, FAM120B, FAM177A1, FAM217B, FAM228B, FAM3A, FAM3C, FAM53C, FAR1, FAS, FASTK, FBL, FBLN1, FBLN2, FBN1, FBXL3, FBXO11, FBXO21, FBXO31, FBXO34, FCHO2, FDX1, FER, FERMT2, FGF7, FGFBP2, FGFR1, FGFR1OP2, FGL2, FHIP1B, FHL1, FHL3, FIBIN, FILIP1L, FKBP11, FKBP5, FKBP9, FLII, FLNA, FLNB, FLT3LG, FMO2, FMO3, FNDC3B, FNIP1, FOS, FOSB, FOXD1, FOXN2, FOXO3, FOXP1, FRA10AC1, FRG1, FRMD4A, FRMD6, FSTL1, FSTL3, FTL, FUNDC2, FUS, FXR1, FXYD6, FYTTD1, FZD2, FZD7, G0S2, GAA, GAB1, GABARAPL1, GABARAPL2, GABBR1, GABPB1, GADD45B, GALT, GAPDH, GASK1B, GATAD1, GBA2, GBP1, GDF11, GFRA1, GGA1, GGA3, GGT5, GIGYF2, GJB2, GLB1, GLG1, GLI1, GLI2, GLIPR1, GLIS3, GLUD1, GMPPB, GNAL, GNAQ, GNG11, GNG12, GNG5, GNPDA2, GOLGA2, GOLGA3, GOLGA4, GOLGA8A, GOLGA8B, GOLM1, GOPC, GORAB, GPALPP1, GPC1, GPD2, GPNMB, GPRASP1, GPSM2, GPX1, GPX7, GSS, GSTM2, GSTM3, GTF2B, GTF2F2, GTF2H3, GTF2H5, GTF2IRD2, GTF3C4, GUK1, GYPC, H1-0, H4C3, HABP4, HACD2, HACD3, HAS2, HAT1, HAX1, HBA2, HBB, HCFC1R1, HDGF, HEBP1, HERC1, HES1, HEXIM1, HIGD1A, HIRIP3, HK1, HLA-A, HLA-DRB1, HLTF, HM13, HMGCS1, HMGXB4, HNRNPA0, HNRNPAB, HNRNPDL, HOOK3, HOXA10, HOXA13, HOXA7, HPRT1, HSD11B1, HSD17B10, HSP90AA1, HSP90B1, HSPA4, HSPA5, HSPA8, HSPA9, HSPB1, HSPB2, HSPE1, HSPH1, HTATSF1, HUWE1, HYI, IBA57, ICE2, ICMT, ID3, ID4, IER2, IER3, IER5L, IFFO1, IFI27, IFI27L2, IFI44, IFI44L, IFI6, IFIH1, IFIT1, IFIT2, IFIT3, IFIT5, IFITM1, IFITM2, IFNGR2, IGF1, IGFBP2, IGFBP5, IGFBP6, IKBIP, IL18, ILF3, IMP4, ING4, ING5, INHBA, INPP1, INPP5F, INTS6, INTS8, IQGAP1, IRF1, IRF2, IRF2BPL, IRF9, ISCU, ISG15, ISL1, ITGA5, ITGB3BP, ITGB5, ITGB8, ITGBL1, ITPR2, ITPRIP, JAK1, JAM2, JAM3, JDP2, JUN, JUNB, JUND, KANK2, KANK4, KAT7, KCNG3, KCNT2, KCTD12, KDELR2, KDSR, KHSRP, KIAA0040, KIF21A, KIF3B, KIF5B, KLF2, KLF4, KLF6, KLF9, KLK1, KPNA2, KRAS, KRIT1, KRT19, L1TD1, LAMA2, LAMA4, LAMP1, LAPTM4B, LARP1B, LARP6, LARP7, LASP1, LATS1, LCAT, LDAF1, LDB2, LDHA, LEPROT, LGALS1, LGALS3, LGALS3BP, LIMA1, LIN54, LMF2, LMNA, LMO4, LMO7, LMOD1, LONRF1, LPAR1, LRP1, LRP5, LRPPRC, LRRC23, LRRC58, LRRC61, LRRFIP1, LSM10, LSP1, LTBP4, LY6E, LY96, LYPLA1, LYPLAL1, LYRM2, LYST, LZTFL1, MAB21L1, MACROH2A2, MAFB, MAFG, MAGED2, MALSU1, MAML2, MAN1A1, MAN2B2, MAP1B, MAP1LC3A, MAP1LC3B, MAP2K7, MAP3K4, MAP3K8, MAP4K3, MAP4K5, MAPK1, MAPK1IP1L, MAPK3, MAPKAP1, MAPKAPK2, MAPRE1, MARCKS, MAT2A, MATN2, MAVS, MAZ, MBNL2, MBTPS1, MCFD2, MCL1, MCRS1, MCTP1, MCUR1, MDM4, MED19, MED25, MED4, MED8, MEDAG, METAP2, METRNL, METTL17, METTL26, METTL5, MFAP4, MFAP5, MFGE8, MGLL, MGMT, MGP, MGST3, MIA, MIB1, MICAL1, MICALL2, MIMS2, MITF, MKLN1, MKNK2, MLEC, MLF1, MLF2, MLLT11, MLXIP, MMP2, MMUT, MNAT1, MOB2, MOB4, MOGS, MORF4L1, MORF4L2, MORN2, MPV17, MR1, MRFAP1, MRGBP, MRGPRF, MRPL1, MRPL18, MRPL20, MRPL22, MRPL4, MRPL44, MRPL51, MRPL54, MRPS10, MRPS18C, MRPS2, MRPS30, MRPS31, MRPS5, MRPS6, MSH6, MSX1, MT1E, MT1X, MTA3, MTCH1, MTHFS, MTLN, MTR, MTRFR, MTSS1, MTUS1, MX1, MXD4, MXRA7, MYADM, MYC, MYDGF, MYH11, MYH9, MYL12A, MYL12B, MYL6, MYL9, MYLK, MYO1B, MYO1C, MYO6, MYOF, NAA10, NAAA, NAB1, NAMPT, NAP1L5, NARS1, NAXE, NBL1, NCKAP1, NCOA2, NCOA7, NCOR1, NCSTN, NDN, NDUFA1, NDUFA10, NDUFA13, NDUFA3, NDUFA6, NDUFAF8, NDUFB5, NDUFB8, NDUFC1, NDUFC2, NDUFS3, NDUFV2, NECTIN2, NEDD1, NEDD8, NEGR1, NELFCD, NEU1, NFAT5, NFATC1, NFATC2IP, NFIX, NFKBIA, NFKBIZ, NGF, NGFR, NHERF2, NHLRC2, NICOL1, NID1, NIN, NIT2, NKAP, NME5, NMRK1, NMT1, NNMT, NNT, NOL7, NOL8, NOP10, NOTCH1, NOTCH2, NOTCH3, NPAS2, NPC2, NPDC1, NPEPPS, NPLOC4, NQO1, NQO2, NR1D2, NR1H3, NR2F2, NR4A1, NR4A2, NR4A3, NRDC, NRP1, NRP2, NSA2, NSF, NSL1, NSMCE3, NSRP1, NT5C2, NTN4, NTRK2, NUCB2, NUDC, NUDT4, NUMB, NUMBL, NUP50, NUPR1, OAZ1, ODC1, OGA, OGDH, OGG1, OLFM1, OLFM4, OLFML3, OMD, OPTN, ORAI3, OSBPL1A, OSMR, OSR2, OTUD4, P2RY14, P3H4, P4HB, P4HTM, PA2G4, PABPN1, PAK2, PALLD, PANK2, PAPOLA, PAQR3, PARD3, PARVA, PCBP1, PCDH8, PCDHGA5, PCGF3, PCNX4, PCOLCE, PCYOX1, PDCD10, PDCD6, PDE12, PDE1A, PDE5A, PDGFRA, PDGFRB, PDGFRL, PDK4, PDLIM3, PDLIM4, PDLIM5, PDS5B, PDZRN3, PECAM1, PER1, PER2, PES1, PET100, PEX2, PFN1, PGAM1, PGAP1, PGF, PGK1, PHACTR2, PHACTR4, PHAX, PHB2, PHETA1, PHF19, PHF3, PHIP, PHKB, PHLDA1, PHLDA3, PHPT1, PHYKPL, PI16, PI4KB, PIGBOS1, PIGF, PIK3R1, PINK1, PIP5K1C, PITHD1, PITPNA, PKDCC, PKIG, PLAUR, PLCB1, PLEKHA4, PLEKHA5, PLEKHB1, PLEKHO1, PLK2, PLK3, PLOD1, PLP2, PLS3, PLTP, PMP22, PMPCB, PMVK, PNISR, PNKD, PNPLA2, POGZ, POLD3, POLDIP3, POLE3, POLR2C, POLR2J3, POLR3A, POMGNT2, POMP, POR, PPFIBP1, PPHLN1, PPIG, PPL, PPM1F, PPP1CB, PPP1R12A, PPP1R15A, PPP1R2, PPP2CA, PPP2CB, PPP2R1A, PPP2R2A, PPP2R5E, PPP4C, PPP4R2, PQBP1, PRDM2, PRDM8, PRDX1, PRDX4, PRDX6, PREB, PREX2, PRKAA1, PRKAG1, PRKAR2A, PRKCI, PRMT1, PRMT2, PROS1, PRP4K, PRPF38B, PRPS1, PRPSAP1, PRRC2C, PRRG3, PRRX1, PRRX2, PRXL2C, PSAP, PSMA1, PSMA2, PSMB3, PSMB5, PSMB6, PSMB8, PSMC3, PSMC4, PSMD8, PSMD9, PTBP1, PTGDS, PTMA, PTN, PTOV1, PTP4A2, PTPA, PTPN1, PTPN11, PTPN13, PTPN23, PTPRA, PTPRD, PTRHD1, PTTG1IP, PUM1, PXDC1, PXMP2, PXN, QDPR, QPRT, QTRT1, R3HDM2, RAB10, RAB11A, RAB11B, RAB11FIP2, RAB12, RAB13, RAB18, RAB27A, RAB30, RAB32, RAB34, RAB3IL1, RAB5IF, RAD21, RAD23A, RALA, RANBP2, RANGRF, RAP1B, RAPH1, RARRES1, RARS2, RASD1, RASL12, RASSF2, RASSF4, RASSF8, RBBP6, RBFOX2, RBIS, RBM12B, RBM39, RBM43, RBM8A, RBP1, RBPMS, RCAN1, RCBTB2, RDH11, RDH14, RECQL, REEP5, REL, RELA, RELB, RER1, RERE, RESF1, REV1, REX1BD, RFLNA, RFTN2, RGL1, RGS16, RGS3, RGS5, RHBDF1, RHEB, RHOB, RHOBTB3, RHOC, RHOJ, RHOQ, RIF1, RIOK3, RIPK2, RMDN1, RNASE4, RNASEH1, RNASEH2B, RND3, RNF11, RNF115, RNF126, RNF145, RNF149, RNF157, RNF166, RNF167, RNF168, RNF181, RNF215, RNF44, RNH1, RNMT, RNPC3, ROCK1, ROMO1, RPF2, RPGRIP1L, RRAGA, RRAS2, RRP1, RRP15, RRP36, RRP8, RSL1D1, RSPH3, RSRP1, RTCA, RTL8C, RYBP, RYK, S100A10, S100A4, S100A6, S1PR3, SAFB, SAMD9L, SASH1, SBDS, SBSPON, SCAND1, SCARA3, SCARA5, SCARF2, SCD5, SCML1, SCN7A, SCP2, SCRG1, SDCBP, SDCCAG8, SDF4, SDHD, SEC61B, SEC61G, SELENOK, SELENON, SELENOP, SEMA3B, SEMA5A, SEMA6D, SENP6, SENP7, SERGEF, SERP1, SERPINB1, SERPINB8, SERPINE1, SERPINE2, SERPINH1, SERTAD1, SESN3, SETD1B, SETD3, SETD5, SETD7, SF3B2, SF3B4, SFPQ, SFRP2, SFRP4, SFRP5, SGCB, SGMS2, SH3BGRL3, SH3GLB1, SH3GLB2, SH3PXD2A, SHARPIN, SHC4, SHLD2, SHPRH, SIAH2, SIPA1L1, SIRAL2, SIVA1, SKAP2, SLAIN2, SLC16A12, SLC16A2, SLC19A2, SLC1A5, SLC25A28, SLC27A3, SLC29A1, SLC2A3, SLC35E3, SLC37A3, SLC39A1, SLC39A7, SLC41A3, SLC44A1, SLC52A2, SLC5A3, SLC7A2, SLC7A6, SLC9D1, SLF2, SLIRP, SLITRK4, SLITRK5, SLK, SLPI, SMAD9, SMARCAD1, SMARCD2, SMARCD3, SMC5, SMDT1, SMIM14, SMIM19, SMIM20, SMIM8, SMOC2, SMTN, SMUG1, SNAPC3, SNCG, SNIP1, SNRK, SNRPB, SNRPC, SNU13, SNX21, SNX5, SNX6, SNX9, SOCS2, SOCS3, SOD3, SORBS3, SOS1, SOX15, SOX9, SPAG7, SPARCL1, SPART, SPATA2L, SPATS2, SPCS1, SPCS3, SPOCK1, SPRING1, SPRY1, SPRY2, SPTBN1, SPTSSA, SQSTM1, SREK1, SRP19, SRSF10, SRSF2, SRSF3, SRSF5, SRSF9, SS18, SSB, SSR3, SSU72, ST3GAL1, ST3GAL2, STAG2, STARD10, STARD13, STARD3NL, STAT1, STAT6, STAU1, STIM2, STK17A, STK3, STOM, STRN4, STX12, STX5, SULT1A1, SUPT20H, SUPT5H, SURF4, SURF6, SVIL, SWAP70, SYAP1, SYF2, SYNCRIP, SYNE1, SYNE3, SYNPO2, TACC1, TACO1, TAGAP, TAGLN, TAGLN2, TANK, TAOK3, TARS1, TBL3, TBX3, TCEAL8, TCF3, TCHP, TCIM, TCIRG1, TEAD1, TECR, TEDC1, TERF2IP, TET1, TFDP2, TFG, TFPI, TGFBR1, TGFBR2, TGFBR3, TGOLN2, THAP11, THAP12, THAP4, THAP7, THBD, THBS1, THBS2, THBS4, THRA, THSD1, THUMPD1, TIMM50, TIMP3, TINF2, TIPARP, TIPRL, TJP1, TLE2, TLN1, TLN2, TLNRD1, TM4SF1, TMA16, TMA7, TMBIM1, TMBIM4, TMCC1, TMED4, TMED9, TMEM100, TMEM109, TMEM119, TMEM126A, TMEM127, TMEM135, TMEM141, TMEM160, TMEM161A, TMEM167A, TMEM170A, TMEM18, TMEM218, TMEM230, TMEM237, TMEM256, TMEM39B, TMEM42, TMEM47, TMEM8B, TMF1, TMOD2, TMTC3, TMX1, TMX2, TNFAIP1, TNFAIP2, TNFAIP6, TNFRSF12A, TNFRSF1A, TNFSF10, TNNC1, TNRC6A, TNS1, TNS2, TNS3, TOMM22, TOP2B, TP53I3, TP53INP2, TPBG, TPGS2, TPM2, TPM3, TPM4, TPPP3, TPR, TPRA1, TRA2A, TRABD2B, TRAP1, TRAPPC1, TRAPPC3, TRIL, TRIM13, TRIM22, TRIM27, TRIM28, TRIM4, TRIM47, TRIOBP, TRIP11, TRIP4, TRIP6, TRMT10C, TRMT11, TRMT112, TRMT6, TSC22D3, TSG101, TSKU, TSLIG2, TSLIG3C, TSPAN14, TSPAN4, TSPYL1, TSR1, TTC19, TTC21B, TTC27, TUBA1A, TUBA1C, TUBB, TUBB2A, TUBB4B, TUBB6, TUBG2, TULP4, TUSC1, TXN, TXNDC17, TXNIP, TXNL1, TYMP, TYW3, U2AF1, U2AF1L4, UAP1, UBA52, UBC, UBE2A, UBE2D3, UBE2E1, UBE2F, UBE2M, UBE2Q1, UBE2Q2, UBE2S, UBFD1, UBR4, UFL1, UHRF2, UNC45A, UNC50, UNKL, UQCC5, UQCR11, UQCRB, UQCRC1, UQCRQ, USO1, USP11, USP46, USP8, UTRN, UVRAG, VAMP2, VASN, VCAN, VCF2, VCL, VCP, VDAC2, VGLL4, VILL, VIM, VIT, VMP1, VOPP1, VPS13A, VPS13C, VPS29, VPS36, VPS37B, VPS4A, VWA1, WAC, WASHC2C, WDFY1, WDR1, WRAP73, WWTR1, XBP1, XIAP, XPC, XPO1, XRRA1, YAP1, YBX3, YIPF3, YPEL2, YPEL3, YTHDC2, YWHAB, YWHAH, YWHAZ, YY1AP1, ZBED1, ZBTB16, ZBTB20, ZBTB7A, ZC3H6, ZCCHC10, ZCCHC17, ZDHHC7, ZEB1, ZER1, ZFAND1, ZFAND3, ZFAND5, ZFHX4, ZFP36, ZFP91, ZFX, ZMAT3, ZMYM1, ZMYND11, ZMYND8, ZNF12, ZNF160, ZNF207, ZNF25, ZNF264, ZNF280D, ZNF302, ZNF316, ZNF318, ZNF33A, ZNF43, ZNF487, ZNF493, ZNF511, ZNF570, ZNF598, ZNF644, ZNF649, ZNF7, ZNF746, ZNF770, ZNF771, ZNF787, ZNF830, ZNRD2, ZNRF1, ZPR1, ZXDC, ZYX

Column: 41467_2022_31950_MOESM20_ESM.xlsx-figure_S3-figure_S3d
Genes (6): CXCL12, FGF7, HBEGF, IGF1, KITLG, VEGFA

Column: 41467_2022_31950_MOESM20_ESM.xlsx-figure_S11-Figure_S11e
Genes (14): ACTA2, ACTC1, COL11A1, COL1A1, COL4A5, CSRP2, DCN, JPH1, LMOD1, LOX, LUM, MSTN, NPNT, POSTN
